Paper: PMC4943204
Gene lists read by software from the paper's tables and supplementary files (Rummagene). Names were converted to human gene symbols, whatever the organism studied; row order is not kept.

Column: evw137.nxml--Gene_Name
Caption: PAS-affecting SNPs. We found five SNPs located within the PAS hexamers of five genes (**table 1**)  Characteristics of PAS Hexamers Carrying SNPs Associated with Human PathologiesTP53APOC1IRF5NCR3TNFRSF11A
Genes (5): IRF5 NCR3 TP53 APOC1 TNFRSF11A
